Paper: PMC12500541
Source: Rummagene, which extracts columns of genes from supplementary tables. Genes are given as human symbols even where the study used another organism, and not in the table's order.

Column: fonc-15-1652864.nxml-Table_1-Gene
Genes (7): EPCAM TP53 MSH6 BRCA1 MSH2 BRCA2 PMS2

Column: Table2.xlsx-SNVIndel-Gene
Genes (9): MLH1 POLE MSH2 EPCAM TP53 PMS2 BRCA1 MSH6 BRCA2

Column: Table2.xlsx-Data_interpretation-Gene
Genes (8): PMS2 MSH2 POLE EPCAM BRCA1 MSH6 TP53 BRCA2
